Paper: PMC5751138
Source: Rummagene, which extracts columns of genes from supplementary tables. Genes are given as human symbols even where the study used another organism, and not in the table's order.

Column: ijms-18-02535.nxml--Gene
Caption: IL-6, IL-8, TNF-α, TLR4, NF-κB, HSP70, ribosomal protein L4 (RPL4) and glyceraldehyde-3-phosphate dehydrogenase (GAPDH) (**Table 7**)  Sequences of the primers used for quantitative RT-PCR analysisIL-6IL-8TNF-αTLR4NF-κBHSP70RPL4GAPDH
Genes (5): HSPA1A, RPL4, GAPDH, IL6, TLR4
